Paper: PMC9340411
Source: Rummagene, which extracts columns of genes from supplementary tables. Genes are given as human symbols even where the study used another organism, and not in the table's order.

Column: sj-docx-1-tej-10.1177_20417314221111650.docx-0-Surface_Marker; sj-docx-2-tej-10.1177_20417314221111650.docx-0-Antibody_Panel
Caption: sj-docx-1-tej-10.1177_20417314221111650 – Supplemental material for Differential immune responses of 3D gingival and periodontal connective tissue equivalents to microbial colonization  Click here for additional data file
Genes (6): NT5E DPP4 NGFR THY1 CD44 NCAM1
